Paper: PMC11377834
Source: Rummagene, which extracts columns of genes from supplementary tables. Genes are given as human symbols even where the study used another organism, and not in the table's order.

Column: 41598_2024_71329_MOESM3_ESM.xlsx-Supplemental_Table_1-Unnamed_2
Genes (5): CCDC71L, FBRSL1, LAPTM4B, TBC1D22A, ZP2
